Paper: PMC11338817
Gene lists read by software from the paper's tables and supplementary files (Rummagene). Names were converted to human gene symbols, whatever the organism studied; row order is not kept.

Column: fimmu-15-1447190.nxml-Table_1-Target_Transcript
Genes (10): CD40, CD80, CXCL8, HPRT1, IGF2, IL6, MMP2, MMP9, TIMP1, TIMP2
